Paper: PMC12034878
Source: Rummagene, which extracts columns of genes from supplementary tables. Genes are given as human symbols even where the study used another organism, and not in the table's order.

Column: main.nxml-Table_3-Kidney_disease_and_affected_genes
Genes (16): ACTN4, COL4A5, EYA1, GATA3, GLA, INF2, LAMB2, NPHS1, NPHS2, PAX2, PBX1, PKD1, PKD2, SALL1, SLC12A3, TRPC6

Column: mmc1.xlsx-CAKUT-S_Table_1_Systems_affected_in_CAKUT_features_extracted_from_OMIM
Genes (57): ACE, ACTG2, AGT, AGTR1, ANOS1, BNC2, CCNQ, CEP55, CHD7, CHRM3, CHRNA3, CTU2, DHCR7, DSTYK, EYA1, FRAS1, FREM1, FREM2, GATA3, GLI3, GPC3, GREB1L, GRIP1, HAAO, HNF1B, HOXA13, HPSE2, ITGA8, JAG1, KDM6A, KMT2D, KYNU, LIFR, LRIG2, LRP4, MYOCD, NADSYN1, NIPBL, NOTCH2, NPHP3, PAX2, PBX1, PLVAP, REN, RET, ROBO2, ROR2, SALL1, SIX5, STRA6, TBC1D1, TBX18, TFAP2A, TMEM260, WBP11, ZIC3, ZMYM2

Column: mmc1.xlsx-Haematuria-S_Table_3_Systems_affected_in_Hematuria_features_extracted_from_OMIM
Genes (5): COL4A1, COL4A3, COL4A4, COL4A5, MYH9

Column: mmc1.xlsx-Proteinuric_Renal_Disease-Unnamed_1
Genes (49): ACTN4, AMN, ARHGDIA, CD151, CLCN5, COL4A3, COL4A4, COL4A5, COQ2, COQ6, COQ8B, CRB2, CUBN, DAAM2, DGKE, FN1, GLA, GON7, INF2, ITGA3, LAGE3, LAMB2, LCAT, LMX1B, MAGI2, MYH9, MYO1E, NPHS1, NPHS2, NUP107, NUP133, NUP85, NUP93, OCRL, OSGEP, PAX2, PDSS2, PLCE1, SCARB2, SGPL1, SMARCAL1, TBC1D8B, TP53RK, TPRKB, TRIM8, TRPC6, WDR73, WT1, YRDC

Column: mmc1.xlsx-Renal_Tubulopathies-Features_extracted_from_OMIM
Genes (48): AP2S1, AQP2, ATP1A1, ATP6V0A4, ATP6V1B1, AVPR2, BSND, CA2, CASR, CLCNKB, CLDN10, CLDN16, CLDN19, CNNM2, CTNS, CUL3, CYP24A1, FAH, GATM, GNA11, HNF1B, HNF4A, KCNJ1, KCNJ10, KCNJ16, KLHL3, MAGED2, NR3C2, REN, RRAGD, SARS2, SCNN1A, SCNN1B, SCNN1G, SEC61A1, SLC12A1, SLC12A3, SLC22A12, SLC2A2, SLC2A9, SLC4A1, SLC4A4, SLC5A2, TRPM6, UMOD, VIPAS39, VPS33B, WNK4
